Gene lists read by software from the paper's tables and supplementary files (Rummagene). Names were converted to human gene symbols, whatever the organism studied; row order is not kept.

Genes (8): CD163, CD19, CD3D, CD86, CD8A, FOXP3, GATA3, STAT3
Column: fimmu-13-939344.nxml--Gene_markers

Paper: PMC9283650
